Source: Rummagene, which extracts columns of genes from supplementary tables. Genes are given as human symbols even where the study used another organism, and not in the table's order.

Genes (9): ATP5PF, CD1A, CD1C, CD1D, F2, F3, F5, F7, F8
Column: mmc1.docx-2-Primers

Paper: PMC12002713
